Gene lists read by software from the paper's tables and supplementary files (Rummagene). Names were converted to human gene symbols, whatever the organism studied; row order is not kept.

Genes (645): LARP4, CLU, TBPL1, CCNL2, LEF1, CEP20, ACOT7, AP3S1, RAB8A, STOM, IL2RG, PROS1, STRAP, CD81, ITSN2, PLTP, ENTPD5, CD3G, MAP3K1, PFKM, ITGB7, PDCD11, SLC38A1, RPS20, RPL12, ATP6V1A, ADIPOR1, RTN3, TMEM167A, ZDHHC4, GNAS, SFXN3, CD3E, GCC2, ATM, PSTPIP2, ANKRD36B, TXNL4B, REXO2, LGMN, KLRB1, CCDC12, RHOC, ACTN1, AKIP1, ENO1, BPI, UBE2L3, TGFB1I1, WBP2, SYNE2, CRYM, SRSF2, SMAD2, LYPLA1, ITGA4, FCMR, BNIP3L, CFL1, RPLP2, TCEAL9, LAMTOR1, ATP11A, BDP1, GIMAP5, PPM1A, RFC1, ABCA7, CAPN2, DRC8, HNRNPA1, TUBA1B, EIF1, STAU2, PYGB, NPM1, NRBP1, RPL35, BRK1, CGRRF1, DDX17, TPR, RPL27, RPL13, TAF1D, MPHOSPH8, NAPA, C12orf76, NDUFS4, MYL6, SLC35D2, CEP44, SDCBP, CENPU, KIF22, OXNAD1, PCM1, TTC3, FXYD5, ZNF346, YTHDC1, TRIM28, ARF4, NADSYN1, OAZ1, SKAP1, MICAL1, CPNE5, CRBN, RPS13, FKBP11, RPL19, MYL12B, IFI27, CDC5L, FUNDC2, L3MBTL1, RAB1B, SEC14L1, ARPC1B, TMEM258, ZAP70, YWHAQ, PGGHG, ATF4, WDR1, ACTG1, NFE2, LAMP2, VPS26C, IL7R, MIA3, LUC7L, TUBB, OGT, RPL9, PARK7, CCNDBP1, ZFAND6, MS4A1, SLC38A12, STX7, RNH1, SEC11C, CYB5R4, UBL4A, RPS24, KLRF1, GTF3C6, RNF24, STING1, HBD, BIN1, LEPROTL1, SFPQ, TMC6, MBOAT2, ATP5MJ, CD96, RPS14, RBL2, MITF, UQCRH, ARPC2, ANKRD36, YIF1B, KCTD20, RAB5B, CPQ, NOSIP, ATOX1, RNPC3, RPS3, ANXA7, RPL21, RPL7A, RPL8, RPL18, SERF2, IFITM3, MGST3, RPS6, RPS7, TIA1, MARCHF2, ST6GAL1, IFITM2, VDAC2, HSD17B12, RPL37, SIGIRR, G3BP2, CYB5R1, TENT5C, TRAF3IP3, TUBA4A, SHOC2, POLR2E, SLC50A1, UXS1, GLUL, PNN, NPIPB4, CD3D, TIMP1, RPL38, KMT2E, MSN, RPS21, RPS5, NRDC, PCNX1, PNKD, RPL6, HPSE, CDK5RAP3, BLTP1, EEF1B2, ARID5B, CENATAC, CASP4, SELP, ARHGDIB, DGKA, UIMC1, TSPAN2, RPL7, HK1, GP6, UBXN1, CORO1C, GPSM3, EIF1B, ANK1, KAT6B, IFNGR1, CAPZA2, DOCK10, GIMAP7, FLII, PFN1, SLC44A2, CAP1, FHL2, NDUFAF3, LUC7L3, RHOH, VAPA, ACIN1, CALM3, EEF1D, TUBGCP6, TBCB, TMCO1, EIF5B, LY9, UBB, RPL10, DAP, SIAE, MINDY1, AP1B1, NUCB1, NDUFV1, FAU, AP2M1, RPL13A, CENPC, FRMD3, HPS1, SYNE1, GOLGA4, RHEB, ARID4A, DSTN, TCF7, ETFA, RPL11, ALDOA, HMOX2, RPS11, TXNL1, PHTF2, RPS8, USP16, SPARC, SEPTIN11, CEBPZ, FHL1, ARAP2, HVCN1, EIF5, ARHGAP15, PHF3, UBE2D3, ITK, RPL28, LRP10, MAP1A, SRSF5, MYL9, ATP6AP1, RPS25, ASB8, DYNLT3, IK, BSG, LTB, FABP4, SRP14, RPLP1, EIF4G2, TRAPPC1, SLC6A6, ATRX, STIM1, CD27, ABHD5, TCERG1, ZNF185, EIF3A, CTSW, CUX1, SSR4, SCOC, VIL1, FTH1, MMP1, CDC42SE2, FTL, SSRP1, FAH, AMFR, TCIRG1, RPS27A, RSRP1, CCDC66, NAPG, CD63, RPS3A, TCTA, TCTN3, SERPINB1, CD82, ERAP1, BCL2L1, NAP1L1, NBDY, SRSF11, ARHGEF1, IKZF3, RPL5, ANO2, PPIB, TNFSF13B, RPL32, PTPN4, TPM1, CD19, TTN, RPL22, CETP, SMOX, NOL8, PCNP, NINJ1, POMP, FGFBP2, HSP90B1, ABCC4, DENND2D, CD79B, RPS27, PLXDC2, BCAP31, EGF, ATP6V0E1, UTRN, S100A8, RPS19, EPS15L1, UBE2B, CD79A, PRF1, NME4, SON, STON2, SMS, RPS15, DYNC1H1, GTF2A2, TMEM140, STMP1, RPS2, ZRANB2, PCMT1, PKM, CCNG1, TALDO1, CCR7, PNISR, NUTF2, PTPRC, U2SURP, ATP6V0D1, LYRM1, RAB6B, PDIA3, RPL23, SNRNP200, CALCOCO1, RPL3, ARID3B, CLEC2D, SIRT2, TSPYL2, MAPRE2, LDAF1, AAK1, PTP4A2, RPSA, PYHIN1, DBNL, ANKRD13D, CMC2, NUCLEOLIN, PLIN3, TPI1, GNLY, BIRC6, DEFA3, RNF213, KIFAP3, PSAP, AGO2, RPS4X, GZMA, SIRPG, FCGR2A, POLR2B, TPP1, ABLIM3, ARG2, ITGA2B, LXN, CD36, BOD1L1, LIG1, PWP1, MAPK1IP1L, MRPL37, RPLP0, LCK, RPL18A, RPL10A, TREML1, VAMP8, ACAP1, RPL27A, CGGBP1, OST4, ABHD4, ANKRD36C, CAPZB, SRSF7, GDI1, SLA2, VNN1, LGALS3BP, TUBB1, MOB1A, PRKAR1B, RPL37A, PLEKHB2, NOP53, UBAP1, CSDE1, MPC2, BEX3, G6PD, RPS16, CD48, RBM25, CREG1, VEPH1, RPS15A, FAXDC2, FNBP4, ARL2, SEPTIN6, ATP6V1B2, ESAM, HIGD1A, NNT, CAMK4, AP1S2, POLR2G, SPOCD1, CAPN1, C12orf75, NPL, CCDC141, SVIP, RBM6, MYCBP2, PAIP2, NUDT21, ISCU, DCTN4, HSPB1, CNTRL, PRMT2, ASAH1, SH3GLB1, ACRBP, PGD, SCAPER, GCKR, PRKACB, RPL36, SSR2, ITGB1, SCP2, COX6B1, BIRC3, C1orf198, ANKZF1, NKG7, TOP2B, IL27RA, LGALS12, CLK1, TFPI, CD2, PPP1R18, GPX4, RAB37, PHKB, PTPA, METTL22, RPS28, MCUB, COMMD6, GAPDH, NKAP, RPS12, ATP2B1, TEX9, TXN, RPL14, PPP1R10, TM4SF1, UBE3B, PTGS1, TXK, DCTN2, GNG5, CD99, OSBP2, ATAD1, ABTB1, TRAT1, NAMPT, SEC23A, LGALSL, PDLIM1, WASF1, PIK3IP1, DERA, CDS2, KLRD1, PDLIM5, PA2G4, HCFC1R1, PDE2A, RACK1, STAB1, CARD16, BBOF1, RPL31, C11orf58, HNRNPA3, SPINT2, TTC14, TMEM219, NDUFA6, TMBIM6, ARB2A, GET3, SHPRH, CYTH1, DEPDC5, KLHDC8B, MLLT3, VCL, SELENOT, GPI, HNRNPDL, MPP1, MCEMP1, SH3BGRL, TAX1BP1, ORAI2, VPS8, VCF2, PPP4R3A, RPL24, PKIG, RHOA, STAT3, RRAS, TEP1, HTATIP2, WIPF1, SH3BGRL3, F13A1, RPL34, ACTB, GNB5, TSPAN9, CYB5R3, CTSA, DCUN1D1, PARVB, FAM32A, MORF4L1, FCER1G, MTFR1L, RPS18, XK, ABCC3, DAZAP2, ARID4B, IL10RA, PCYT1B, ATP5MK, VPS13C, VPS13B, RASA2, CFLAR, RPS29, ANKRD26, STAT4, NELL2, TANGO2
Column: mmc5.xlsx-Table_S4-Unnamed_35
Caption: ANOVA testing for differences (as implemented in the R-package edgeR), yielding classifier-specific gene lists (**Table S4**)  Table S4. SVM Classifier-Specific Gene Lists, Related to Figure 1

Genes (644): BDP1, USP16, RPS16, EIF4G2, TMBIM6, IFI27, FGFBP2, STAB1, ZNF346, CCNL2, XK, MPHOSPH8, TCIRG1, MYL9, TCTA, ANK1, RBM25, ANKRD13D, PPP1R10, VPS26C, ANKRD36C, RBM6, VEPH1, BCL2L1, ARG2, TFPI, GCC2, PSTPIP2, MICAL1, PNISR, RPL19, FAM32A, LIG1, TUBA4A, TUBGCP6, EIF1, FKBP11, CD63, EEF1B2, ABLIM3, TBCB, TEX9, KAT6B, ADIPOR1, SYNE1, ANKRD26, CRYM, RPL18, C1orf198, CALM3, EIF5B, CD48, ACAP1, ATP2B1, PNN, CEP44, HVCN1, IFNGR1, CETP, CTSA, YWHAQ, AP2M1, LGALS12, SSRP1, RAB1B, TXNL1, RAB37, RPL10A, ABTB1, ANKRD36B, RPL9, VPS13C, NUCB1, ATP5MK, NFE2, VAPA, RPS21, RPL27, SH3GLB1, CYB5R3, SLA2, CGGBP1, VNN1, SCP2, SRSF11, RPL8, RPLP0, TIMP1, PDLIM1, PHKB, ORAI2, MLLT3, ARID5B, EIF5, DEFA3, MIA3, RPL23, TMC6, NDUFAF3, C11orf58, HNRNPA3, ABHD5, HNRNPDL, RPL38, IKBKG, KLHDC8B, LCK, RPL13A, ITGB1, GTF2A2, PNKD, STRAP, NUTF2, PPP1R18, TXNIP, TXK, TPI1, ANKZF1, ACRBP, ZDHHC4, NOL8, IFITM3, LGALSL, CLEC2D, ZNF185, TUBB1, UTRN, FAXDC2, NDUFS4, TPP1, PHF3, CSDE1, RPS3, AAK1, VCL, GIMAP5, LUC7L3, AP1B1, TCERG1, SYNE2, RPL31, RPL3, ARID3B, SLC44A2, ARF4, ASB8, MITF, NUCLEOLIN, UBAP1, ANXA7, SLC6A6, COX6B1, SPINT2, MSN, GET3, SLC38A12, NPIPB4, VAMP8, FABP4, RPL7A, PTPA, IL10RA, GNAS, TTC3, POLR2B, OXNAD1, STX7, TEP1, PAIP2, CCDC66, PLIN3, GPSM3, CPQ, NDUFA6, RSRP1, ISCU, YTHDC1, CEBPZ, PRKACB, ACOT7, BBOF1, BIRC3, RPLP2, STAT3, CD3D, CAPN1, VDAC2, EEF1D, SLC35D2, UBE2L3, CD81, UBE2B, ATRX, LRP10, AKIP1, TSPAN2, PHTF2, TCF7, STIM1, LYPLA1, SERPINB1, DBNL, NRBP1, PROS1, WDR1, CCDC12, RACK1, RPL35, HK1, IFITM2, PTPRC, NELL2, PDIA3, ARB2A, HPSE, DENND2D, GDI1, ATP11A, TENT5C, MAP1A, HPS1, RPS27, MPC2, ATP5MJ, SH3BGRL, DEPDC5, AMFR, MYL12B, RPS13, HCFC1R1, PCMT1, TCTN3, BNIP3L, TMEM219, SFPQ, PCM1, GNB5, SIRT2, SEC14L1, RPS24, ALDOA, TCEAL9, VCF2, FRMD3, SNRNP200, DAZAP2, PFN1, RPL37, CORO1C, HNRNPA1, BOD1L1, MAPK1IP1L, PTPN4, ETFA, NRDC, RPL22, RAB8A, PIK3IP1, CD3G, CD27, SEC23A, RHOH, ZFAND6, ENO1, CCNG1, RPS6, NKG7, PKIG, LAMP2, SMS, PWP1, GCKR, CENPC, RASA2, SRSF5, MCEMP1, RPL10, LAMTOR1, FLII, MMP1, TTN, PFKM, ATP6V1B2, RPL6, CD3E, GZMA, KIF22, STOM, ABCC4, CNTRL, PPIB, RHOA, PLTP, NDUFV1, TTC14, DOCK10, UBE2D3, WIPF1, TREML1, CLU, POMP, VPS8, ABCA7, SHOC2, DRC8, ATOX1, NADSYN1, GTF3C6, LYRM1, HMOX2, TIA1, CAPZA2, U2SURP, NUDT21, MBOAT2, RPS20, CMC2, RPS8, PSAP, SMAD2, CRBN, ANKRD36, FHL2, CYB5R1, PARK7, HIGD1A, FTL, ATP6V0D1, HBD, PLXDC2, ATM, RFC1, CFL1, DAP, CCNDBP1, CCR7, MPP1, RPLP1, MGST3, LARP4, RPL5, LY9, SIGIRR, SRSF2, DYNLT3, ITGA2B, OAZ1, UXS1, SLC38A1, NPM1, CALCOCO1, CENATAC, CYTH1, RPL7, BEX3, SELP, OSBP2, BSG, RPL36, ASAH1, C12orf76, FNBP4, GPI, SRSF7, VIL1, OGT, HTATIP2, MTFR1L, CD96, SIAE, RPS14, PGGHG, ITGA4, TNFSF13B, ITSN2, SIRPG, RPS18, ERAP1, REXO2, RRAS, CTSW, ESAM, NNT, CCDC141, EIF1B, ARHGDIB, RPS28, TRAPPC1, GP6, RTN3, RPS7, ARPC1B, CAP1, CEP20, DCTN2, CFLAR, LTB, RPS11, CASP4, HSD17B12, DDX17, UIMC1, SKAP1, ACTG1, G6PD, PPM1A, RPS25, TRAT1, RPL21, POLR2G, RPL28, PA2G4, ABHD4, SH3BGRL3, TPR, WASF1, RPL12, RAB6B, CD79B, RPS27A, TPM1, DCUN1D1, NAP1L1, ZRANB2, TMCO1, UBB, CD99, ARHGAP15, STING1, ATP6AP1, TMEM140, ARPC2, GNLY, ACIN1, SSR2, PGD, RPL27A, NAPG, PPP4R3A, SVIP, HSPB1, MS4A1, SPARC, CD79A, SERF2, PTGS1, TAX1BP1, CDC42SE2, IL2RG, MOB1A, NINJ1, CDC5L, MINDY1, BIN1, BRK1, MARCHF2, FTH1, RPSA, ARID4A, DERA, RPL11, HSP90B1, LGALS3BP, ZAP70, RBL2, ATAD1, ATP6V1A, OST4, CGRRF1, SEC11C, STON2, MAPRE2, CUX1, DSTN, MRPL37, NAMPT, STAT4, IK, PDCD11, CD82, ATP6V0E1, METTL22, EPS15L1, TRAF3IP3, SSR4, GPX4, RPS2, LEPROTL1, GOLGA4, ST6GAL1, RPL34, MYL6, KLRB1, PRMT2, TAF1D, RPS5, EIF3A, TBPL1, RPS15A, BLTP1, GAPDH, CENPU, BPI, STAU2, MORF4L1, UBXN1, NAPA, YIF1B, TRIM28, PRF1, ENTPD5, RPL18A, NPL, KCTD20, KIFAP3, EGF, TXNL4B, MYCBP2, KMT2E, CREG1, SMOX, RPL24, TXN, RNF213, CD19, SCAPER, FAU, FHL1, LEF1, TMEM258, PARVB, RPL37A, RNF24, AP1S2, ABCC3, L3MBTL1, LGMN, CAPN2, PYHIN1, UBE3B, KLRF1, NKAP, ACTN1, ATF4, SHPRH, AGO2, BIRC6, FCGR2A, C12orf75, TM4SF1, POLR2E, CARD16, TSPAN9, NME4, TALDO1, RPS4X, CD2, RPS29, FCER1G, ARAP2, MCUB, AP3S1, RAB5B, IL27RA, TOP2B, G3BP2, CAMK4, RNPC3, DCTN4, PTP4A2, SFXN3, NCOR2, TGFB1I1, CDS2, ARHGEF1, ITK, FXYD5, CD36, PRKAR1B, RPL14, PKM, SLC50A1, TANGO2, IKZF3, KLRD1, CLK1, RHEB, SCOC, SON, GNG5, RPL32, LXN, TSPYL2, VPS13B, RNH1, TUBB, FUNDC2, PCYT1B, ACTB, TUBA1B, FAH, PCNP, CDK5RAP3, ARID4B, FCMR, RHOC, PDLIM5, SDCBP, RPS12, UBL4A, NOSIP, WBP2, PLEKHB2, DGKA, LDAF1, IL7R, UQCRH, PYGB, CAPZB, PCNX1, RPS15, RPS3A, MAP3K1, ANO2, RPL13, ARL2, LUC7L, STMP1, RPS19, PDE2A, CYB5R4, TMEM167A, COMMD6, DYNC1H1, CPNE5, GLUL, ITGB7, NOP53, S100A8, F13A1, SRP14, GIMAP7, BCAP31, SPOCD1
Column: mmc5.xlsx-Table_S4-Unnamed_36
Caption: ANOVA testing for differences (as implemented in the R-package edgeR), yielding classifier-specific gene lists (**Table S4**)  Table S4. SVM Classifier-Specific Gene Lists, Related to Figure 1

Genes (2122): HLA-DPB1, SLC50A1, UXS1, ATP5MG, C1orf162, TGOLN2, SNX14, MAP1A, RIGI, TMED4, RPS20, CNPY3, DCTN2, DUSP22, COPS3, LRCH4, VAMP3, ANKRD11, UTP4, TPT1, DSTN, DENND4A, ARHGAP6, PTPRA, LEF1, CCND3, ABRACL, GNG5, ATG9A, TCEAL9, RPLP1, STAT3, RPL4, SRI, TALDO1, ATP2C1, RHOBTB3, EFTUD2, RPL6, PCP2, GOLGA4, FKBP1A, ACER3, EMC7, MYO1F, HTATIP2, CHD8, NDUFS3, SDAD1, RPS2, GAB1, TGS1, SMC6, MBD4, ME1, ARG2, NDUFS5, DMAC2L, FMNL1, AIMP1, PDE2A, ARL6IP5, HOMER2, AGBL5, RPL23A, PHF3, CDH6, MAGED2, ABI2, MKNK1, SEPTIN6, ACP1, SNRPB, LMNA, ARHGEF12, ARHGAP9, ANXA6, LANCL3, RSRP1, NDUFAF3, DAP, SYNE2, GSTM4, PCF11, VAMP4, BAZ2B, TRAF7, SLC38A12, ALDOA, P2RX1, ADD3, SRSF2, TREML1, BRCC3, IFI16, UQCRH, RNF213, CDC42SE2, DDX46, NCKAP1, ARPC1A, RHOC, MDM4, PPA1, SRGN, QARS1, SELENOW, LRP10, SFXN3, BBLN, USP39, ACTL6A, HDLBP, UBE2L6, THOC2, HSP90B1, SCFD2, BAD, C11orf58, RNF6, VPS37A, ZYX, GNAO1, CGRRF1, POLR2E, LTV1, CTNNA1, PGM2L1, UBE3B, STIM1, NCOR1, RAD23B, UBE2B, AMT, HLA-DRB1, PRPF3, DENND1C, UBL4A, MICAL1, EPS15, SMAD2, VEPH1, SNX3, RBM6, EIF3L, FOXJ2, DENND2D, PIGK, LARP7, IL6ST, WDR1, SCGB1C1, SNRPG, VDAC2, UBL5, SRSF7, PPP1R10, FUBP1, CDIP1, ERP29, RFXANK, BDP1, CTDSPL, EML4, ABHD4, MYEOV, C6orf62, MTRF1L, ADSL, STAU2, CAPN2, TNRC6B, LRRFIP2, GCKR, DKC1, HLA-DRA, TUT4, SORL1, CDKN1A, HM13, CCT4, XPC, NUP214, MRPL24, PAPSS1, UBTF, DHRS3, TUBGCP4, LYAR, ATP6V0E1, ID2, SUSD3, MCF2L, RPL7, TMEM11, KLRD1, SP140L, SACM1L, CCDC69, RNH1, ECE1, HCFC1R1, WDFY4, CLU, PABPC4, HBQ1, PRKAA1, LTBP1, STX7, FTSJ3, DNAJC10, SIRT2, INPP5D, TBC1D20, TMSB4X, ATG13, ENTPD5, CD84, NAPB, KMT2A, GNAZ, CD79B, CAPZA2, AFAP1, HLA-DMA, G3BP2, SPARC, ATP5F1A, THBS1, CALM3, ILF2, PNKD, NDUFA1, CAMTA1, YWHAQ, RASSF4, BAZ2A, SMARCC2, AKIP1, PLXNA2, DDX50, GP1BA, PRELID2, IRAG1, STMN1, CUL4A, PDLIM5, DIAPH1, ATP5MJ, RABAC1, ALOX12, NOLC1, DYNLRB1, EMD, NDUFV1, DOCK8, NUDT4, NKIRAS2, WDR70, KPNA1, SLC4A1AP, PARP8, CHD6, TES, RPL37A, CDK5RAP2, RSL24D1, PDE3A, BIRC6, RBL2, PFDN5, UBB, AKIRIN2, PRKDC, ZFAND3, AGGF1, CWC22, NPRL3, BRD8, RPS21, KLRB1, IGF1R, TOM1L1, SELENOT, PIP5K1C, MTPN, NUSAP1, PTTG1IP, RPLP0, PTCD3, PRKAR1A, CREG1, MCU, FAH, CNOT7, ANKRD36B, TTC39B, PLIN3, MAP4K5, SH3BGRL2, ANKRD28, SKP1, SLC40A1, MBNL3, KIFAP3, VPS13B, MICU1, DMTF1, RIOK3, SEPTIN2, POLR3GL, HDAC6, MPHOSPH10, PKN1, CNN1, ATF4, BBOF1, PRKD2, COMT, ARHGDIB, RPL5, TRUB2, ZC3HAV1L, CFLAR, RANBP2, SLC22A23, CLPX, NOL4L, ATOX1, ASH1L, TBPL1, EIF3H, CCDC175, ARHGAP1, BTN3A2, ZDHHC12, ZNF106, RAP1GDS1, NAP1L1, REXO2, ANAPC5, WDR44, FKBP2, HINT1, CCDC186, TDP2, GRTP1, TADA3, BIN2, CCDC18, SLC24A3, NR1H2, PIM2, NUCLEOLIN, EPRS1, ANO6, RTN2, TNPO1, DPYD, ATP5IF1, ITFG1, TMEM219, KDM5A, UIMC1, PTPA, FRG1, WIPF1, CAVIN2, CLEC12A, ARMCX3, SRSF6, MEPCE, NDRG3, HIBCH, ITGB1, FAM162A, IFI27L1, TPP1, CDC40, ASAH1, IDH3B, EGF, H3-3A, RHEB, IFRD1, SSR2, CCNL2, LTAP1, DDX18, MKRN1, ARID4B, RPS19, LEPR, EIF3F, DNM1L, MPP1, EMC3, YPEL5, GAS2L1, PTGIR, SPG11, RRAS, WDR26, GTF3C6, PSMB1, CSRP1, USP3, GGTA1, TSPYL2, EMCN, NDUFAB1, FYB1, PQBP1, RPL36, PADI4, GK, TRAPPC1, HADH, CD36, EHD3, IFITM3, TIMP1, TTC33, UBXN1, ZEB2, ITGA4, JAM3, CEP57L1, TBC1D13, NIPSNAP3A, FXR1, IMPDH2, PDIA3, CD99, ETFA, MINK1, CYTH1, MAPRE1, MFAP3L, G6PD, PIK3CB, TUBB4B, PMPCB, EZR, MBP, LIMD2, HCST, S100A8, PPIF, NIPBL, MRPL21, VAMP7, C12orf57, SELP, SWI5, AIP, RAN, IPO11, PTDSS2, NID1, NAMPT, RPL34, CENPT, TSPAN18, GPD2, STT3B, TTN, DPYSL2, PPIA, MOB1B, EEF1D, CALD1, ANK1, VSIR, PCMT1, HNRNPDL, ANKRD17, PYHIN1, CSTPP1, COMMD7, DDX1, CREM, SLF2, BTK, CPED1, TMEM167A, CIB1, DMTN, LGALSL, MFNG, RIT1, TUBB1, RNF24, SEPTIN4, ARID4A, TWSG1, SPTAN1, TCTA, ARL8B, PRKAR2B, ATP6AP2, FLII, ST3GAL3, ARPC4, EZH1, IST1, SYK, RNASET2, TIA1, TBC1D23, TMEM91, BOD1L1, CYB5R3, ILF3, OSTM1, ABHD5, ATP2A3, PRPF38B, PPP1R18, ACCSL, TOMM20, CHMP6, METTL5, NSMCE1, HUWE1, GZMB, DDX21, WDR13, FGFR1OP2, CDC14B, CASP2, NRBP1, VPS41, GPR108, KMT2E, COMMD6, RASA2, FCHSD2, TOM1L2, PKM, ADGRE5, YWHAZ, VAV1, TMEM230, TXK, HNRNPK, LUC7L, MPL, CD300A, UBE2L3, TMOD3, KATNB1, FAM133B, STK17B, HBE1, LPP, PSTPIP1, TOLLIP, APOBEC3C, FADS2, MMD, PFKP, COX6B1, PDLIM1, RC3H2, OXNAD1, PPM1A, GPAA1, MRPS35, U2SURP, DDX17, EIF3G, ARPC1B, GP6, CASP8AP2, PYGL, SVIP, ZNF638, PRUNE1, SF3A1, UBE2J1, RGS18, UNC13D, EEF2, CLEC2D, UQCRC2, MRPS5, N4BP2L2, MS4A1, GLIPR1, MTMR2, KLHDC8B, DNAJC19, DRC7, CYC1, EIF4E, MCUR1, RPL11, CRBN, CDC37, TMEM140, YWHAH, RPS18, MAP1B, AP2S1, P4HB, MARCHF2, ATP8A1, PSMD2, STARD3NL, UBE2A, SMDT1, ARL15, AP1S2, IL32, ZSWIM7, CNIH4, TPM2, DDX27, TTLL7, NKTR, NDUFB2, ZGLP1, EPSTI1, NENF, CCDC66, WIPI1, ITM2A, MAPK10, TNFSF10, SON, PEAR1, PKIA, BNIP3L, UBAC2, EIF2B5, ATP6V1A, UBE2N, DAZAP2, KIAA0513, ARHGEF1, PWP1, RABGAP1L, CAV2, CPNE5, OR2B6, MMP1, SCOC, KCNMB1, MRPS15, EIF3B, GSTO1, MLH3, DUSP6, GOSR1, SLC9A9, RPLP2, MYH9, PTPRF, HYAL3, PHTF2, RAB37, NAPG, CALCOCO1, TSPAN13, SNRNP200, HLA-E, MINDY1, MYL6, EIF3E, TUBB6, TKFC, ARSA, NDUFS4, MRPS18B, GNG11, CENPU, MGLL, SELL, PPBP, SECISBP2, CMC2, ECM1, NXT2, CASP8, RHOF, GNB5, H2BC4, CPQ, HNRNPM, UNC45A, EXOSC4, FECH, CA13, TMBIM6, LIMS1, PSTPIP2, ENO1, JAK3, ASAP2, KIAA0586, HDDC2, MTIF2, RBM5, ZNF367, LAPTM4A, SERPING1, SAMD3, SERPINE1, PRDX1, RPL18A, SRPK2, SLC37A1, PTPN12, CFP, YIPF6, RPL21, LCOR, PCSK7, SUCLG1, TOP2B, RAB3IP, GPR137, NID2, FBXO7, LIPA, FAM107B, FAU, DHX36, RPS16, PDK2, AP2B1, RFC1, ETV6, NASP, ITGB2, GPR137B, HDAC3, TTC3, DHCR7, PPM1N, TMEM164, TMA7B, MFN2, TAF1D, ZFAND5, LIG1, ISG20, EEF1A1, PNN, EPS15L1, LIPH, PTPRC, ABLIM1, RBM26, UBAP1, PITPNM2, MGST3, CWC15, KLHL6, SNRPE, CHD1L, ARID3B, ABLIM3, CARD16, CALU, YIPF3, MAP2, RAB13, MSRB3, KCTD20, ACTR10, SEPTIN11, NLK, FAM32A, MAPK14, INPP5A, RAB27B, HSP90AB1, NPC2, C11orf21, SMARCB1, SUSD1, UBE3A, TNFSF4, EFHC2, TM6SF1, ACCS, DBI, PRMT1, KHDRBS1, CAP1, SYNE1, COX5B, CERS2, CD53, RPS15, ARPP19, BEX4, ANXA1, DCAKD, PGD, TVP23B, CCNG1, USP8, EIF1B, SDCBP, SP100, B2M, LEPROTL1, CLEC2B, CRYM, REST, AIDA, EIF2AK1, SSX2IP, STAB1, ARHGAP30, IL7R, BPI, WASF1, TPST2, LARP4, VPS8, RPL10A, SERF2, FCER1G, NOL8, PLAAT1, BABAM2, ITGAL, RPS19BP1, TMEM106C, MDN1, CREBBP, POC1B, UPF3A, HSPB1, GPD1L, RPS12, H2BC12, VDR, HAX1, FKBP8, TMEM50B, EGLN3, PIBF1, RALY, OXA1L, BCR, XRN2, ATP5PF, SNRPA1, ZFC3H1, TMCO1, NUP210, CALM2, SLC18A2, GNG8, LMLN, VPS13C, DRC8, GUCY1B1, CDC42SE1, TSC22D3, NAA38, TXN, MLXIP, NSA2, DOK2, ERAP2, CAPNS1, CCT3, SGMS1, MAN1A2, GNG2, RNF10, RDH11, CARD8, MAP1LC3B, ACTR1A, NDUFB3, RPL3, FHL2, CNOT2, STXBP2, ATP2B1, UBXN2A, ELMO1, ATP11A, CD47, NSD3, ZRANB2, DYNLL1, SCN1B, GNAS, DPCD, GLOD4, RAB32, SMYD3, GCC2, C12orf75, RBPMS2, PAK1IP1, SYTL4, ANO2, NXF1, MYLK, ARLN, SSB, RAB11A, ANXA7, PTPN18, DNAJC4, NEK4, GUK1, MEAF6, GON4L, NCOA7, CYTIP, SERPINB9, MXI1, NME4, SAFB, TNS3, NCK2, ANKRD36, NCOA3, MPIG6B, IFNGR1, TOMM22, CLMN, CASP6, SMS, SNRPD3, C5orf22, PRKCB, OSTC, CCR7, C20orf96, TNFSF13B, C1orf198, XPNPEP1, LSM5, SLA2, ATM, APP, DDX5, CST3, MMRN1, PSMA4, DNAJC1, NDST1, ATP6V1G1, CCT6A, CLCN4, ARAF, ATP6V1F, MTERF4, RPL27, AKAP13, IGFBP2, USP10, TPR, CD164, TLR5, RSPH1, IRAG2, PLEKHB2, H3-3B, CD79A, SMIM30, STX4, CMIP, DHX29, TENT5C, PDLIM7, SP110, UPF3B, EP300, SYNGR2, SIPA1, RBM25, RPL14, SNN, MITF, LAPTM5, NCKIPSD, FAM177A1, VDAC3, MYL12A, LGALS12, NRDC, NBPF3, ACSBG1, SKIC8, ZFAND2B, BLTP1, MRPL39, ARRB1, PSMB10, CDKL1, ACTB, CCNL1, ARPC2, TCIRG1, TBC1D9B, LSM8, PTMA, PDCD5, ST6GAL1, ATE1, S100A4, HBD, CCDC92, ABCC4, ATP6V0A1, TSPAN9, ITK, KRI1, AP1B1, DAPP1, SMG1, VAMP8, GLUL, NPTN, ARPC5, HSBP1, SNRPD1, AKR7A2, FCER2, AAMP, RPS25, COX7C, GIMAP7, HLA-A, BRK1, PPDPF, ARB2A, ATP5MK, MFSD1, GNL3, PNP, NPM1, SMC5, NOP56, CARD19, RTF1, RAB6B, SRRT, TMEM258, DUT, TLN1, RPL15, FAXDC2, NPL, GLYR1, LPXN, ARHGAP18, NUMA1, CFAP161, VIM, FBL, TUBG2, RACK1, CYP20A1, RNF14, CLN8, UQCR10, GFM1, ITGB5, MFSD2B, HSD17B12, UBE2H, CHMP5, LTF, PLA2G12A, CYCS, PARP1, SERPINB1, SCYL2, KLF6, TEX264, SHARPIN, RASA3, NIFK, STK26, CLCN3, RSU1, VWF, DDX39A, EEA1, MARS1, RPS27A, BCAP29, YWHAE, MSANTD3, ATL1, ZFAND1, RAB29, RTF2, PPIB, ATP9A, PCGF5, RAB31, TEX2, TBC1D15, RAB5B, DENND6B, PTPN4, CD69, TUBA4A, TRAK2, H2AC6, DLST, RPS3, SNX6, ARMC8, RPS26, LDLRAP1, FBXW5, ZNF778, THYN1, RNPS1, FRYL, PGK1, CETN2, PHB1, ELOVL7, RHOA, MAN2A2, ADI1, ACAP1, IQGAP2, CORO1C, NLRX1, HLA-DPA1, NT5C2, RPL8, BEST3, NDUFA12, TST, IL10RA, ATP6V0D1, VPS26A, PSME2, RAC1, LYPLAL1, RPL13, ACIN1, GET3, SDHA, RBM18, TMEM179B, PGRMC1, CORO1A, IL27RA, RPL37, UBR5, GPBP1L1, MED12L, MITD1, LGALS8, VNN1, BRD4, CAPZB, FLNA, APBB1IP, CMBL, PFKL, BLNK, RPL19, USP16, HVCN1, STK40, NMNAT3, RAB4A, SMARCC1, BCAP31, RPL18, CLIC1, FTH1, DBNL, WFDC1, CAST, IL1R2, SFPQ, CTSD, CUX1, AP1M2, SFT2D1, PSMD6, MTFR1L, KLHL35, PUM3, PSMC6, SEMA4D, CASP3, MRPL20, THOC1, ETFRF1, LUC7L2, BBX, HIGD1A, TARDBP, HNRNPA1, SYNCRIP, PLEKHO1, GRHPR, RP2, DNAJC16, YIF1B, HOOK3, PABIR2, HSDL1, PRP4K, CASP4, CD109, PPP4R3A, PCM1, OSTF1, SSR4, ZFAND6, SAXO6, PLTP, GDE1, PFKM, CXCL5, BLOC1S6, ZC3H15, SLIRP, ASB8, GRAP2, GNA15, SH3GLB1, CEP20, TRAPPC3L, TRAT1, SH3BGRL, RPL10, RPL22, CD2, PNISR, EIF5B, ATRX, SEPTIN7, ATP5F1D, SAP30BP, TPP2, CDK5RAP3, SRSF11, GSN, LMBRD1, NAPA, CLIC4, AP3S1, NAA50, RB1CC1, TRIP12, SUPT16H, VWA5A, ZRSR2, RPS14, SNRPB2, DCAF6, SREK1IP1, CD48, ANGPT1, NIPAL3, ZNF346, ARMCX6, GP9, PRDX5, FNBP1, MCTP1, SPINT2, NAGK, FLOT1, JCHAIN, DAP3, RPL13A, DYNC1H1, MBD5, ARGLU1, GTPBP2, SMPD1, SELENOH, PRPF40A, SLC10A3, BUB3, RAB11B, VPS39, VCP, RPS27, PLXDC2, NDUFA6, FARS2, BEX3, RNPC3, DNM3, RPS24, ODF2L, PYGB, SLC25A30, TMEM45A, CRKL, ST7, PTCRA, IFI27L2, RSL1D1, RPS4X, RHBDD1, RPS9, PLAAT4, SCAPER, TCERG1, SVBP, SAMD14, NIPSNAP3B, RPL9, RPF1, IK, TBCA, RCOR3, CTSW, YTHDC1, PDCD10, NOP53, CLK1, DEFA3, CFAP36, ARHGAP21, RPL35, TMEM204, H2BC11, RPSA, RAB10, HLA-DRB5, LRPAP1, ALDH9A1, CDC42BPA, LYST, PROS1, NTAN1, RNF11, MARCHF6, SMARCAD1, CDC42, GNA13, HNRNPD, UBC, ARMC3, LDHB, BLTP3A, HBP1, SLC39A8, LDAF1, CNBP, OST4, VPS26C, HSH2D, APLP2, KCTD10, INTS11, APRT, LSM1, TAGAP, SORD, DNTTIP2, CGGBP1, AUP1, NRGN, WBP2, GNAQ, ATP6V1B2, LPCAT3, LAMB2, STX8, EMG1, CMC1, DCUN1D1, GIGYF2, VCF1, PTK2, MCEMP1, MORC1, SHPRH, ENDOD1, HK1, SF3B2, M1AP, NAE1, CTSS, GPX1, CSNK1A1, TUBB, SP2, TPCN1, BIRC3, PIP4K2A, TRIM13, MBNL1, CXCL16, RPL29, PA2G4, DNAJB6, CD96, BCAS2, NINJ1, IFI27, NUP88, PFN1, RPS28, UBXN11, AP3D1, TUBB2A, SKAP1, DENND4C, R3HCC1, NUDT21, SEC14L1, LGALS3BP, GPX4, R3HDM4, TUFM, MTHFD2L, C12orf76, SNCA, ZNF185, PRDX6, PRPF6, GOLGA7, SLC2A3, SUGT1, CYB5R1, ACOT7, GZMA, MYO1G, ATP5F1E, RPS23, GSTM3, TMBIM1, VPS28, SLC44A2, NGDN, BTAF1, MEA1, CYBA, MLC1, U2AF1, PTPN2, TUBA1B, PARVG, GTF2A2, ANKRD44, OCIAD2, PLXNB3, TPM1, CNOT8, MYOM1, SLC38A1, RAP1B, PRKACB, REEP3, MKLN1, CEP85L, DCTN4, CAPZA1, MBD2, SMYD2, FTL, SQSTM1, TPM4, CETP, SPOCD1, TFPI, TMEM63A, COQ4, NKAP, RPL23, SZRD1, TBXAS1, NACA, RPL38, SSBP1, PLP2, HSPA8, NADSYN1, RGS9, MPC2, ACSS2, DEDD, SLC25A6, G6PC3, CPVL, MBOAT2, CFL1, TNXB, GLRX, CCDC174, CCDC12, BUD23, CTNNAL1, KLRF1, METTL22, SUMO3, GPSM3, UBASH3B, FRMD4B, CHD2, PKHD1L1, CD9, CCT7, KIF3C, DPY19L1, RBM27, PACSIN2, TANGO2, INSIG1, MTMR12, FXYD5, SNRNP27, INPP4B, G3BP1, LOXL3, TM4SF1, PRTFDC1, OAZ1, ACTG1, SAFB2, LY6G6F, NDUFA5, CDC5L, PTGS1, ANAPC11, EGFL7, ACER2, ATR, KANSL3, F8, CD226, SRP14, RPS29, NT5C3A, NKG7, MPZL3, SNAP29, MYL12B, NUTF2, LGALS2, CCNDBP1, ESAM, LRBA, TAX1BP1, ZAP70, TRPM7, ELOB, MAP3K8, HSPH1, SRP72, JMJD1C, MISP3, GRK2, SREK1, SF3B1, PUF60, ATL3, DGKD, SH2D3C, PHB2, CEP44, UTRN, RPS3A, HSPA5, ZCCHC17, BMP6, RPL30, DYNLT3, TERF2IP, MCTS1, KIDINS220, PTBP3, TLE5, ENO2, EIF3D, PPIG, EIF3M, PRMT2, TBCB, IRF1, LSP1, RBX1, CDC16, TEX9, ATP6AP1, CEP95, DIAPH2, MED16, GNL3L, ST3GAL1, TXNL1, UBLCP1, SNX1, ARF5, COL6A3, CD55, HMG20B, SERPINI1, MPST, SEC23A, MCM6, FABP4, TTC7B, GTF2H5, STON2, BECN1, RPL24, ATG16L2, FOXP1, ATP5PO, MTURN, NUCB1, RAB6A, LGMN, EIF5, AFAP1L2, DERA, INF2, SP140, RO60, USP33, HPS1, GAPDH, DDX10, PRKAR1B, UFL1, TRIM58, TRAM1, TM2D2, DSE, LOXHD1, PRPF39, CD74, SSBP2, TSC22D1, ATP5MC2, SNRPF, DAB2, GCA, MCUB, CD3D, LAMP2, RPL32, DGKA, YTHDF2, MIA3, FCGR3A, TAOK3, TRIQK, RAB1B, GDI1, ESYT1, NOSIP, LCN2, AKAP19, NFE2, LARP1B, GIMAP4, FMO5, PLAC8, ANKRD36C, CMTM5, TPGS2, PCNT, SPDYC, GFI1B, RALGPS2, NBDY, NFIB, COXFA4, RPS6, DHX30, SMARCA4, PIP4P2, PDGFC, NBR1, ISCU, DNAJC13, IGSF6, ARHGAP15, RPS11, JAML, ARNT, HSD17B10, MAPK1IP1L, DENR, STX1A, ABTB1, CTTN, TRAF3IP3, CD82, MTHFD2, PF4, ITM2B, HNRNPA3, TMEM40, N4BP2L1, LSM6, SLC35E1, ABCC5, RNF5, UBE2D3, P2RY12, UGP2, PTPN22, RBMX, XK, TSPAN2, RPL28, RUFY1, PHKB, TIAL1, PTPRN, ITSN2, BTF3, CEP295, CMPK1, RPL35A, TRAPPC2, SH2D1A, AP1G2, VAPA, NPEPPS, GTPBP4, SPTB, TPM3, MFAP1, TNKS2, SLC6A4, PBLD, PHIP, POLR2B, NDUFB11, ATP5MC1, CELF2, CEP290, LXN, MRPL37, SMOX, CLEC1B, SH3BGRL3, TRAPPC9, RPS7, MRS2, FNBP1L, ERC1, EIF3K, BCL2L1, STK24, ARID5B, UCP2, C21orf58, STXBP3, DMAP1, DCXR, HSP90AA1, MAP2K3, GPI, MCM2, EIF4G3, FUT8, POMP, SYNJ2, CR1L, CNST, LYRM1, CIAO2A, FERMT3, ARL2, CCS, MAOB, HMGN3, CDS2, FCGR2A, NLRP1, ADAM9, CHD1, AGO2, PCMTD1, EIF1, MAPRE2, MRPL22, PPP1R14A, RPL31, PEF1, TAGLN2, GASK1A, CYB5D2, NPRL2, MOB2, MAVS, RPS15A, ACTN1, ZNG1B, PANX1, DDX56, FSTL1, SRSF5, EXOSC8, CDKN2D, PF4V1, PLEKHA8, ZNF706, HIPK2, PPP1CB, WIPF2, HMOX2, SHOC2, BRD7, MYL9, ARAP2, ATP6V1E1, PAK2, ZNF438, GOLT1B, CALM1, SPX, SIAE, DUSP3, NAXE, CAMTA2, CUL3, TRIM28, TXNL4B, RPL7A, PARD3, L3MBTL1, SPIDR, NNT, LRP12, SERBP1, BEND2, NQO2, AMFR, PDE5A, ITGA2B, KATNAL1, FUS, CNTRL, DBN1, VIL1, AP2M1, RMC1, USP25, ELP2, EPB41, UBE2C, CXXC1, PARVB, KCNK6, PPP1R2, ADAT1, PLA2G4C, LYPLA1, GNLY, MPHOSPH8, SH3TC2, CCDC88A, RGS6, ABCF1, PCSK6, CWF19L2, FUNDC2, GMPS, CCNY, GADD45A, CHRNA2, AGPAT1, LEO1, STRAP, TMX1, FRMD3, ANP32E, RPS13, OTUD5, RHAG, VCL, DNAJB11, SRRM1, DPY30, BRIX1, NT5M, GATA1, POLR2G, BSDC1, MATR3, NAAA, PBXIP1, DGKG, FKBP5, CRYL1, EXOSC10, BAP1, ASCC3, ADD1, SUMO2, CYB5R4, ICAM2, F2R, SNRPD2, AMN1, MAP4K2, COPZ1, LARS1, LEPROT, PSIP1, QSOX1, ARF1, NOP58, SERINC3, SNX29, CD63, SCP2, PARK7, PCYT1B, RPL27A, QTMAN, STAT4, ABCC3, CNN2, IDS, MFF, LAPTM4B, HMGB1, FNBP4, HDGF, HTT, RBBP4, CD4, PPWD1, INPP5B, SEC11A, MIF4GD, FXYD3, COPA, BCLAF1, MAP4K1, GLG1, GSAP, AOPEP, CD3E, IL2RG, OSBP2, COX17, ICAM3, EEF1B2, TMSB15A, MYO1C, UBL7, PTP4A2, ARHGAP26, PKIG, NDFIP1, SEC11C, AGO1, TOMM7, RALB, NMRK1, LRPPRC, ZDHHC4, VAPB, HACD4, OGT, F13A1, LSMEM1, TRAPPC4, RHCE, SRRM2, ACYP2, MT2A, AK3, ANAPC4, AIG1, UBE2K, SMCHD1, CD151, STOM, VTI1B, COTL1, USP12, IMP4, RABEP1, SPAG7, SERPINB6, TMSB10, HNRNPU, GMFG, COX5A, MSN, GRB14, SAT1, CWC27, MORF4L1, UQCRB, PSAP, RTN3, CDK2AP1, CD44, CD3G, EIF4G2, ZER1, PTPN6, SYF2, CENPC, FYTTD1, DOCK10, SNAP23, EPOR, BST2, LTN1, FAR2, THRAP3, TARS3, RPS5, PLOD2, RAB5A, HERPUD1, AZIN1, CTNS, YLPM1, HPSE, RPS8, BROX, TATDN3, MTDH, VCF2, TPI1, GABARAPL2, PCTP, RAD23A, KIN, GNB1, CA1, MEIS1, LAMTOR1, NRAS, UBA7, CAMP, NDUFB4, MADD, PCIF1, ADCY3, ALG5, LUC7L3, CTSA, EIF4B, ISCA1, NEXN, KIAA1191, TRMT112, SLC6A6, MOB1A, AQP10, TMEM50A, RGS10, CMTM3, CSDE1, CRAT, SKAP2, RNF20, RPN2, GMPR, RPP30, CBX3, IFITM2, TTC17, RPL12, MAST4, TGFB1I1, PCNP, SLC35D2, DGCR2, KTN1, CD59, SMC1A, GSTM2, PSMB8, IVNS1ABP, CRELD1, ELK3, HSPD1, PALS2, DNAJC15, ARF4, BIN1, LRP1, STMP1, UFD1, POLR2F, TSTD1, CAPN11, PAIP2, FHL1, ADIPOR1, SRPRA, LCK, MLLT3, LY86, RAB8A, NELFCD, THOC6, ANTXR2, RYR2, CAPN1, HSPA9, ORAI2, SEPTIN5, PLCB2, GLA, BSG, ACRBP, EIF3A
Column: mmc3.xlsx-Table_S2-Table_S2_related_to_Figure_1_-_Differentially_expressed_mRNAs_between_healthy_donor_platelets_and_TEPs
Caption: the differentially detected platelet mRNAs distinguished two sample groups with minor overlap (Figure 1E; **Table S2**)  Table S2. Differentially Expressed mRNAs between Healthy Donor Platelets and TEPs, Related to Figure 1

Paper: PMC4644263 (part 11 of 12)
